Paper: PMC3538772
Source: Rummagene, which extracts columns of genes from supplementary tables. Genes are given as human symbols even where the study used another organism, and not in the table's order.

Column: pone.0053341.s001.doc-0-Cluster_No
Caption: genes by CGH analysis were confirmed via gene-specific PCR. The primers used, listed in **Table S1**  Primers of representative genes used for PCR validation. (DOC)  Click here for additional data file
Genes (9): C12orf57, SUPT20H, C9, C7, C5, C6, C3, C4A, C2

Column: pone.0053341.pdf-1-aCluster_No
Genes (8): C12orf57, C2, C3, C6, C4A, C5, C9, C7
